Paper: PMC8087252
Gene lists read by software from the paper's tables and supplementary files (Rummagene). Names were converted to human gene symbols, whatever the organism studied; row order is not kept.

Column: mmc6.xlsx-A_All_Breakpoints-Unnamed_3
Caption: with breakpoints at chr6: 16,307,569 (6p22.3) and chr6: 142,572,070 (6q24.2; Figures 3A and 3B; **Table S6**)  Document S6. Table S6
Genes (6): ALDH8A1, ATXN1, CENPW, DGKB, MLLT3, PTPRK

Column: mmc4.xlsx-A_TRE_spanning_reads-Unnamed_6
Caption: probands, as compared to 11% (4 of 35) of regions with high-quality IGS reads (**Table S4**)  Document S4. Table S4
Genes (34): AFF2, AR, ARX, ATN1, ATXN1, ATXN10, ATXN2, ATXN3, ATXN7, BEAN1, C9orf72, CACNA1A, CNBP, CSTB, DAB1, DMPK, FMR1, FOXL2, FXN, HOXA13, HOXD13, HTT, JPH3, NOP56, NOTCH2NLC, PABPN1, PHOX2B, PPP2R2B, RFC1, RUNX2, SAMD12, SOX3, TBP, ZIC2

Column: mmc4.xlsx-A_TRE_spanning_reads-Unnamed_7
Caption: probands, as compared to 11% (4 of 35) of regions with high-quality IGS reads (**Table S4**)  Document S4. Table S4
Genes (30): AFF2, AR, ARX, ATN1, ATXN1, ATXN10, ATXN3, ATXN7, C9orf72, CACNA1A, CNBP, CSTB, DAB1, DLG3, DMPK, FOXL2, FXN, HTT, JPH3, NOP56, NOTCH2NLC, PABPN1, PHOX2B, PPP2R2B, RFC1, RUNX2, SAMD12, TBP, TWNK, ZIC2
